Paper: PMC9582754 (part 2 of 2)
Source: Rummagene, which extracts columns of genes from supplementary tables. Genes are given as human symbols even where the study used another organism, and not in the table's order.

Column: Table1.XLSX-toxic_targets_of_5-FU-Unnamed_2
Caption: Click here for additional data file
Genes (65): F2, TGFA, CXCR1, ABCB1, CXCL8, MPO, IFNA2, ITGB4, TNF, KEAP1, DDIT3, VGF, IL10, NRG1, ALDH2, IL1RN, EDN1, TIMP3, IL1R2, TFF1, PPARG, IL4, IGF1, IL6, CD44, GAST, HMOX1, RELA, CRYL1, NOS3, MSH2, ELN, EPO, FN1, TST, MMP9, SRC, PTGS2, IL12B, IL1B, MIF, CSF2, CAT, CASP3, TGFB1, STAT3, NOS2, TLR9, IFNG, NFE2L2, VEGFA, ADM, ABCC2, PLA2G4A, AKT1, MTHFR, CXCL9, SOD2, ANXA1, EGFR, CDH1, IAPP, LAMB1, SFRP2, ACTG2

Column: Table1.XLSX-proteins_related_to_ISL_targets-TABLE_S4_3174_target_proteins_related_to_ISL_targets_related_target_rT_from_the_Bisogenet_plug-in_in_Cytoscape_3_8_0
Caption: Click here for additional data file
Genes (523): CILK1, ANXA5, MRPS22, SLC12A2, CCL22, RPS20, FRAT2, C2CD5, CHFR, PABPC1, TFPT, PCBP2, ZBTB1, PPIL1, GRB7, GLCE, KCNH2, SLC2A1, HSPA6, ATP5F1B, PMAIP1, TRO, USP6NL, ERBB3, MYC, MEF2C, NASP, UBP1, DLAT, KLHL15, TYRO3, HCK, RRP1B, KLK9, MTHFD1L, IL6ST, PPM1B, KIF11, JAKMIP1, PI4KA, CNBP, FAT1, MAPK7, IVNS1ABP, FTSJ3, NR5A1, PRDX3, RPL36AL, DCC, XRCC5, KDM5B, TECR, TUBA1B, TAF1D, MED13, PBXIP1, CCNE1, RAD50, WNK1, ABL2, SMARCD3, E2F6, GAN, PIM3, ING1, NOP56, CDH2, ALDOA, TAB1, CAMK2A, MED9, TBX22, NFE2L2, CSNK2A3, DZIP1, H2AC7, DECR1, KRT10, IKBKE, MOS, FBXW8, KHDRBS1, SNRPD3, TADA3, FXR1, FES, CCT8, IL3RA, CASP9, USO1, SSRP1, LCOR, HES5, STK32C, STK17B, PRUNE1, ZSCAN1, KDM4B, CAMSAP2, BDP1, MAP2K4, MAP2K6, TAF1B, AP2M1, LYPLA1, CDT1, COPS4, SF3A1, KCNA6, FBXW11, ITGB1BP2, PRPF8, ESR2, GNAI3, PRKG1, PKM, PIK3R3, DUSP4, TBP, ZFP36L1, FUBP3, RGS7, GOLGA2, SPTLC1, MATK, ASNS, USF1, ASIP, CIITA, TDG, GPI, CCNA2, BTBD2, RPL19, PDCD6, EPSTI1, BRD3, DMPK, PTPN7, TOP1MT, YY1, SKP2, CEBPG, PLG, NEDD4, UBE2L3, AURKC, NFKBIB, URI1, PTGS2, MYO1C, KLHL14, ATAD5, TRIP4, CRIPT, HOXA5, HMGB1, PI4K2A, DPYSL3, SLC3A2, SYT1, SUPT20H, TTC1, PRKAR1A, SMC3, CUL3, BID, PSMA3, PSMB6, ATXN3, H2BC5, GRIA3, TFRC, RUNX2, JKAMP, DNM2, FCHSD2, SIM2, PDIA6, SOS2, IGF2BP1, MRPS9, VAV2, EP300, PSMC3IP, RAD52, CA9, NOP58, RNF114, HLA-C, BIRC3, FBXO4, STRAP, PPP6R3, ATF6, MDH1, IL15RA, CSNK2A2, FLII, YARS1, BCL2A1, DPEP1, USP45, CLIC1, PTP4A1, C1QBP, CRELD2, ADIRF, KLHL29, GHR, OAT, EWSR1, NLRP2, NHERF1, CCNB3, CARM1, CDK5, SIN3B, KRT1, LEF1, MAP3K1, ZNF318, IDS, RPL24, CD2AP, NLRP4, LGALS3BP, DDX24, ASCC1, SUGT1, TRIM56, VAV1, SELENBP1, CALD1, EPHA1, PTBP1, LEPR, KCTD13, ZBTB35, PSMB9, CAV1, NPAS2, GTF2IRD2B, TAOK3, CTLA4, MCAM, PDIA2, HOPX, RNF4, RPL5, NME1, AMFR, USP37, NDUFS1, UBE4B, SERPINB12, TTC9C, ELF3, DAZAP1, CAPZB, RPS14, DCD, GTF2F2, RPS12, ACO2, AMMECR1L, TPPP, LMO3, SHC1, RHOBTB2, PRMT7, TF, H4C13, AKT3, RPS6KB2, NONO, PCGF3, MYLK3, NUDC, TAF10, PRKD1, HP1BP3, MMP2, GPR50, DDC, MYLK4, RB1, PNRC1, ACTL6A, ARPC1B, JUP, TMEM132A, GNA11, COPRS, DAXX, EIF4G3, KIF5C, DDX1, HTRA2, ERN1, FANCA, OXCT1, NUB1, CGN, IARS1, PIK3CG, POLR2I, TSPYL2, CCNK, AP2A2, RPL23, MAPKAPK5, ZBTB17, BAK1, KEAP1, MTMR1, ZNF366, DIAPH1, MED1, IST1, POLR2G, CD44, RRAS2, H3-4, HDAC2, MAF, SMN1, RPA1, CBX1, KRT5, DAD1, CAPRIN1, LMO7, ITGAL, ARHGEF15, LIMK1, PPARGC1A, CLTCL1, CDX2, UBR4, SNRPB, SREBF1, RRN3, MYG1, CDC25C, HIP1R, SRSF3, OPRD1, ZNF652, PPP2R3A, BLCAP, LRRFIP2, PRMT5, KIFBP, SPECC1L, SPSB3, MARK2, ADGRG1, FHL1, APOL2, BAP1, DDX17, THOC2, H4C11, SARS2, ERCC3, XPO6, BUB3, CCT2, RANBP2, PRKCA, NR2C1, BTRC, POU5F1, RAC3, TALDO1, ANGPTL4, PRMT2, MAP3K2, THRB, ALOX15B, TUBAL3, PSMD6, ATF2, LARP4B, CKS1B, NDUFA5, HSPE1, GNA14, PSMD12, PAK1, ASB17, RAI14, JAZF1, PIWIL4, COMMD3-BMI1, ACTA2, POLL, TCOF1, IFNGR2, DNAAF4, HEATR1, TRIM21, S100A8, USP19, REV1, EEF1A1, PSMB1, SF3B3, FBXW2, TSHR, RCN2, HMGA1, HSPA9, AGTR1, MAP3K10, TTC5, PRP4K, NFATC2, NCAPD2, POLA1, BAD, SEPTIN8, PKMYT1, TIAL1, RXRG, PDCD10, HBA2, POLR1B, PEBP1, TNS1, ITGA4, GAB1, NR1H3, TRIM8, CDK15, NAT9, ARPC5L, DCTN2, EIF4A1, CDK7, TXN, KRT19, SIRPA, PPIB, GCN1, ARHGDIA, SPOP, FKBP6, FZD5, MCM3, MEPCE, RPS2, MDN1, ADRB2, HSPH1, BOLA2, VHL, ZBTB9, SH2D3C, FBXO33, HOXD13, HNRNPD, MYL6B, AXIN1, NCAPG, CAPN1, ELP1, SMAD4, TOP2B, GMPS, HSDL2, CDKN2A, PRKG2, PGAM5, RARS1, SP2, PCNA, MED27, HIF3A, RBM3, RPL27, PSME3, EIF3C, RPS27, NPR2, HLA-DRB4, PTP4A2, CHEK1, BRI3BP, UCHL5, USP2, USP22, TLE1, TNNI3K, NCF1, MAP4, CBX3, SLC25A3, ADAMTS4, FOSB, GSK3B, PSMC6, MAFB, RPLP2, ZNF227, PRDX6, UBC, ANKHD1, HSF4, ATF1, TNFRSF14, SNU13, CYTH4, FUBP1, EIF2S3, CAMKV, CDK5R1, INSR, TLN2, MET, TRAF2, STAT6

Column: Table1.XLSX-proteins_related_to_ISL_targets-Unnamed_1
Caption: Click here for additional data file
Genes (520): HDLBP, WDR48, MAPK4, PPP2R1A, IARS2, NUP205, WNK4, ACVR2B, STRN, PTPN1, NAXD, CCNG1, BTF3, TRIM73, YWHAG, CCL17, BRD2, SCO2, HLA-DRA, CD28, NOMO1, GTF2H2, RPL7A, JUND, H4C12, SAFB, PPP1R12A, ASPH, SMAD3, RNF19B, CAMK2G, CEBPB, PPP6C, CCDC117, ZBTB3, PIAS2, RPS16, TNNT1, RBAK, PIWIL2, PGK1, CCR5, RPL36, ZBTB16, STOM, MTRFR, LMNA, IGSF21, ZMYM6, CENPS, ZNF133, NSD2, EGLN1, H1-3, VASP, XPO1, SRRM2, HIF1A, GUCY1B1, NR3C1, PSKH1, SRY, NELFB, NEK11, MYEF2, EOLA1, FBXL15, GADD45B, DEAF1, HECW2, ARHGAP1, RPL38, TTC4, STYK1, CENPS-CORT, RNF31, EIF2AK1, IPO5, KLHL6, MAP3K8, NEK8, NDRG1, SVIL, PYCR2, FZR1, REXO4, ATP2A2, IMPDH2, SPINK7, RGS2, CDK4, DNAJA3, TUBA1A, COQ9, DCTN3, KHDRBS2, FBXL3, DARS1, KCNJ9, VAT1, MYH8, PIK3R2, NFYC, ALDH3B1, ELAVL1, CASP1, BAX, NUP210, GATA4, GSN, BLM, AKAP11, CASP8, UNC45B, ISG15, CAV3, MIF4GD, COXFA4, UBR5, ITGAD, GABBR2, ELOB, HOXD9, ACVR1C, CUL7, RHOBTB1, RPL28, KATNA1, KDM2B, MUSK, ELK4, DYRK1A, ARID1A, H4C14, IL4R, MAPK6, NISCH, VEGFA, SHROOM3, DDR2, CSNK2A1, TSC1, USP12, NSL1, TSPYL4, PQBP1, TNK2, NCOR2, FABP1, NFIC, SMARCA4, TRAPPC13, NHERF2, SNRPA1, MYBBP1A, FBXL18, CEP97, PRSS23, DNAH2, CNOT1, GRK2, ASXL1, GRK7, SENP5, TEC, SRSF2, GCDH, GADD45A, NELFCD, UPF3A, PKNOX2, OTUB1, EPHB2, CNTROB, ACTA1, DHX36, PSMD3, TOMM70, LYAR, EZH2, AMBRA1, TFF1, NUDCD3, PDIA3, RCAN2, SYNPO, SMURF2, LYN, PDCD6IP, MAPRE1, MT1E, PCMT1, CHAF1A, IRAK2, DUSP7, BMX, SAP18, RPLP1, AGO3, MTDH, TYK2, COXFA4L3, RBM17, SYK, PABPC5, SLC4A2, DNAJA1, RAPSN, TSPY3, PLEC, PPP2R5B, ERH, NCAPG2, RRM1, ARRB2, HBA1, NME1-NME2, CFL1, TFAP2A, METTL18, ETS2, ACLY, TCF25, SUMO2, TSSK6, LYPLA2, NEDD8, MAGEA11, SRRT, OSMR, DTNBP1, PSMB2, SMC4, STAT2, MCM6, NOP2, MITF, RBM14, HECTD1, BZW1, RPL31, TRIM36, H2AC12, GMFB, EID1, CCNC, FBXL12, ECT2, PPFIA1, NR4A2, STK38, PSMC2, ANKRD11, MTF2, PICK1, ZBTB24, TPM1, RAD21, FAF2, PAK6, KAT7, GMPR2, RPL18A, CRK, MAP1LC3B, RAVER1, RBL2, SHC3, CSF1R, ARAP1, FAM162A, PRKDC, ALDH18A1, VCL, MTREX, YEATS2, FARSB, PTGS1, ABLIM1, EPB41L3, ACTC1, STRADA, NOL3, MYH14, NDE1, GSKIP, FOS, COPS2, ADAP1, FGR, EIF5A, PNPLA6, H3-3A, ARF1, RXRB, CAPNS1, USP10, KAT2B, HEXIM1, NR5A2, MAP3K9, PINK1, IFT54, USP50, PPID, IL13, METTL22, FOXA1, HSH2D, MNDA, MED21, CHD8, GAPDH, IKBKB, POLR2C, RPS7, PDE4D, BOLA2B, TNS2, EIF3I, PI4K2B, TAF11, SEMG1, JMJD1C, CCT4, MFAP1, CCNE2, UFM1, DCUN1D1, DYNLL1, DSG1, KCNJ3, CDC37L1, KAT6A, RHBDF1, PRKAR2A, RPL14, PIK3C3, RGS17, CEP76, GDF15, EPB41, RAB11B, SPDEF, ALKBH7, ROBO1, SMARCE1, CDH1, CDC5L, RUVBL1, GFM1, SSR4, FLNB, UHRF2, DUSP16, NSFL1C, ESR1, LAMTOR5, AHRR, NUP153, HSPA8, POLR2F, ZNF282, NPPA, MYO3B, FHOD1, CXXC1, TUBB2B, ATP5F1C, TOMM22, RPS6KC1, LRIF1, STON2, CHTF18, TPP2, PRDM2, ZFPM1, RPL21, EIF2B1, SNRPF, CABP1, USP47, RAB27A, DDX6, CUEDC2, BCL6, KDM2A, TONSL, SEC31A, SMURF1, FRK, MACF1, LUC7L2, SOCS3, NRBP1, AGFG1, ARRDC1, KIT, UCHL1, ATAD2, DLX6, NAA15, POU4F1, RPE, SUB1, MED7, FLT4, HNRNPL, ILKAP, SLC4A10, PLCE1, MRPS2, HBZ, NPRL2, PPARG, EGFR, MAP3K4, CSRP1, PTPRJ, ATP6V1B2, SPTBN1, LMO4, CCNA1, PTK6, HIPK3, UBE2I, STAU1, UQCRC2, RPS4X, HACL2, GPRASP1, GNAO1, SLC25A20, HOXB9, EHMT2, TRAF6, NCOA4, CREB1, MICAL1, BIRC2, CDKN1A, PIH1D1, FASN, RDX, C18orf21, ARGLU1, NES, THRA, HNRNPH1, KCNA5, PICALM, RPL7, SMG1, RPSA, FBXL8, LY6G5B, ZBTB5, SRM, RPS6KA4, APPL1, CDK6, POF1B, ACTN2, RPS28, TAGLN2, LIN37, RAI1, TESK2, MPL, ISL1, UBE2A, CTNND1, RPS6KB1, CDK11B, PRKCG, MAPK15, CDK2AP1, MAOB, GPR75-ASB3, SNW1, CLU, G3BP2, DYNC1I1, CUL1, ARPC3, MTBP, EDF1, EIF3E, MYL12B, CC2D1A, POLR2H, AMHR2, YWHAZ, APOD, PSMA7, OFD1, KBTBD4, MYL4, GRB14, BANP, BIRC6, DUSP1, SLIRP, SF3B1, YBX1, ANXA1, NUP85, F11R, HSPA1B, HK2, PSMD11, NAPA, MBD2, MYO18A, GPR39, SERPINB4, HDAC5, FERMT3, SASH1, HNRNPA1L2

Column: Table1.XLSX-proteins_related_to_ISL_targets-Unnamed_2
Caption: Click here for additional data file
Genes (522): POLR2K, CTNNB1, RPAP3, WDR18, STK11, LYZ, BZW2, ASB3, HDAC8, SP1, TXNRD1, SOS1, KLHL32, ASB15, CST6, PDRG1, SLC25A11, RAD23A, NOTCH1, PMF1-BGLAP, KPRP, LUZP1, TFDP1, LSM1, FEN1, SLC4A1, CCT3, RBCK1, RNF6, AKR7A2, IDH1, HNRNPH3, HADHA, DNM1L, RPS15A, PC, COPB1, NR1H4, VCAM1, MAP3K11, KLHL38, FLYWCH2, MAGEA10, PTAFR, PPP1CC, IKBKG, RPL10A, MAPKAPK2, FMR1, MCM5, MRPS15, GANAB, P3H2, RBBP5, PRC1, MARCKS, EIF3H, MYO19, BUB1B-PAK6, NR0B1, IFIT1, RBMX, MYOD1, NDUFV1, ATF7, CD4, PXN, ZNF215, AREL1, NCCRP1, MAPT, H1-5, TOMM34, NKTR, SYNCRIP, NR2C2, MAFG, MIS12, CTDSP2, CREBBP, VPS41, KDM5A, CCNB1, SLC33A1, POGK, ALPK1, GNG11, SLC25A13, CAMK2D, KIFAP3, KSR1, ASRGL1, H4C1, LRP6, EPPK1, USP14, DCUN1D5, CCP110, TOMM40, PPARD, RANBP3, TP63, TRIM37, IL1B, TRIP12, ACTN1, FBXL13, ERBB2, PGD, VDR, PPIH, MLF2, CHUK, ACTR2, PKIA, PA2G4, ZDHHC7, TMEM63B, TERF2, MYCBP2, AKT2, SACK1H, MASP1, RCHY1, MTCH2, TRRAP, BMAL1, KIAA1549, MAPK11, EPHA4, TSG101, RPL37A, H4C8, ANXA2, NFRKB, TAF9, DHX15, RPL29, AHNAK, PFKFB4, ARF4, SMYD3, USP20, DLX5, FNIP1, OCIAD1, SMARCA5, PSMD4, BCOR, RUNX1T1, CACYBP, SERPING1, PTMA, MPDZ, PIK3R5, SIAH2, COX5B, CEACAM5, CERS2, MSX2, UTRN, MID1IP1, EPAS1, HTR4, PTPN12, GLRX3, ECD, AKR1B10, MCM7, TCF20, YWHAH, SNX3, NUCLEOLIN, HBE1, ID3, PSIP1, THAP4, RCC2, PGR, PIK3CA, TPR, SAFB2, MPP1, NOD1, EEF2, TUBB, POU2F1, PRLR, MAP2K5, MOB3B, PPIL2, POU1F1, MEOX2, PTPRC, FKBP8, PTN, NRAS, CCT7, MED17, FGFR3, TRAF3IP2, KIAA1191, AFDN, SENP3, IQGAP1, RPL23A, H4C15, EFTUD2, KDR, RPS21, GLO1, ILK, CCNT1, SRCAP, HNRNPA2B1, ATP6V1C1, CNOT7, IL12RB2, ZBED4, RBM23, CHAF1B, CSF3R, CSF2RB, BAG4, IRF1, GSTP1, WEE1, KIF1A, CYP2S1, YWHAE, ATP9A, TUBGCP3, GATA3, PTGDR, SPAG9, RPL10, CEBPA, HK1, GNAI1, FBXO24, NEB, FOXJ2, NDC80, SIM1, SLC9A1, HSPB1, GRK6, NFATC4, XRCC1, CLASP2, ITIH5, EZR, DDX5, SLC25A6, SAMHD1, FBXO34, WSB1, PPP2R5A, KLK2, MYH10, BICD2, HSPA1A, WDR36, TUB, UBASH3B, MID1, C8orf44-SGK3, TNFAIP3, DHRS1, SNURF, KPNA2, NUP93, PPP3CC, DUSP6, GAK, GTPBP4, EIPR1, FARSA, PATZ1, RPS24, CHMP4B, IL23R, HDAC7, UBXN8, JAK3, RPL12, PKD1, PSMC1, TRIM25, SPSB2, RCN1, ATM, DISP3, DNAJA2, MAPK3, PHF8, ASS1, NFAT5, EMD, CDC45, DHX34, CHMP3, PRKCE, NOS2, PML, STAT1, CCDC97, HNF4A, RPL6, TMOD1, GMEB1, NUCB1, SRSF5, RADIL, FBXO9, RNF40, MYL6, HLA-DRB3, NFKB1, IRS2, CLTC, EIF2AK2, ERCC6, NLRP10, CBR1, RPS3A, CCNQ, GBP2, WDR20, AZGP1, ANKZF1, MAP3K3, WDR76, KMT2E, PDHB, CDC25B, UBL4A, GTF2H1, MAP3K7, FXR2, IL24, TSSK1B, TMSB10, FBXO17, GUCY1A2, ATF4, HOXC9, DYNC1H1, KCNA3, RAP2B, TPI1, SSR3, DPYSL2, DAPK3, MBNL1, CDKL2, HIRA, SLC34A1, ADCY3, VPS51, TMEM259, FOXD4L6, CD55, MRPS23, AKAP12, RHOBTB3, RPS5, BCAR1, CEP250, GIGYF2, HNRNPU, BCL3, SLC25A10, ELAVL2, S100A4, DCAF6, BRCA2, EIF2S2, ERBB4, FKBP4, BDNF, CENPB, VTA1, ANP32E, PPIA, PREB, DCTN1, SH3RF2, TINF2, KRT9, ZBTB49, CSNK1A1, PODXL, AHSA1, HDGF, LARS1, AGO1, TGIF1, TSSK3, SNRPD2, ZBTB20, AKAP13, SUZ12, PCGF1, TKT, DUSP22, HSF1, BUB1, MED14, BICD1, DNAJC13, COPS5, NPDC1, RHOD, ENTPD6, MNAT1, APOB, PAN2, TRIM28, BCL2L11, ALDH1A1, PHC2, SQSTM1, AATF, DHODH, RANBP1, PHOSPHO2-KLHL23, MRPL12, RGS4, IRS1, SCYL2, CUL4A, CDK10, RPS9, LGALS3, TCF4, RHOC, PSMB5, NR0B2, ALK, KRAS, VPS13D, ARID5A, PAFAH1B3, IGFBP3, FBXO45, SNCA, MYLK2, RCAN1, FBXL14, STAT4, HERC5, FBXW5, SV2A, ROBO4, JDP2, ANKRD6, PRKAA2, MDM2, CDK8, BMI1, HDAC6, DBN1, LDHB, SRPK1, HASPIN, AIFM1, RPL27A, TRIM24, UBE3A, RCC1, GRB2, ATP2B4, PARP10, CDC20, QPCTL, BCL2L2, NTPCR, KLF2, MSH2, PARP4, SKIL, UBE2D1, NCOR1, SHOC2, E2F3, MAST2, H2BC3, ATRNL1, CPSF7, SP7, GORASP1, COPS6, NTRK2, SMN2, BARD1, AMY2B, ARHGAP9, EEF2K, LMAN1, BECN1, ABHD16A, FLNA, SCN8A, HOXB6, CEP350, YTHDF1, TMOD4, NCAPH, ERG28, HNRNPUL1, THEM6, NPLOC4, TM9SF3, KLHL23, PIN1, PLEKHG2, LONP1, PDLIM1, NLRP12, GRAP2, PSMD2

Column: Table1.XLSX-proteins_related_to_ISL_targets-Unnamed_3
Caption: Click here for additional data file
Genes (523): CNN1, RBM28, PGC, EIF6, TARDBP, POLR2A, LIG1, ATG9A, SUPT6H, CD81, SRA1, GLG1, ACP1, UBA1, GNA15, RNF220, MAP3K12, RNF5, CIZ1, BEND7, CAMSAP3, CALR, RAB5C, SND1, YES1, ITLN1, RPS8, GRWD1, NSD3, NAP1L1, ARHGEF11, CFAP57, MAPK9, TNFAIP2, FYN, CEBPE, TOPBP1, NUP188, NOX5, ATP5PB, RNF41, HSD17B4, HGH1, HSPA5, SMAD7, STAM2, HSP90AB1, BCL2L12, DERL1, DKK3, SEC14L2, ANKRD17, GNL3L, ERAS, ARFGAP1, TERF1, NFYB, TP73, DDX21, GSK3A, SIRT1, UTP4, LGALS7, PMEPA1, E2F4, PRKCD, ESRRB, TOP1, GNL3, SRSF1, SUMO1, NFATC3, TRADD, CUL4B, ZNF142, ZC3H7B, AGO2, NQO1, CBLL1, NUAK2, RAD51, NAA25, IL5RA, TOLLIP, TPM3, MS4A3, MGMT, CRABP2, UNC45A, HSPA2, NPIPA1, GIPC1, FBXO27, RPL3, ATF3, KDM4A, PRR12, RBM39, JAK2, STAP1, PDIA4, ZDHHC21, ACTG1, FOXO3, PLCG2, NCAPH2, MRC2, ZHX1, LIMK2, PLSCR1, PDX1, ATP5F1A, RUVBL2, ATP1B3, SOCS1, DDX27, TUBGCP2, GMNN, KRT18, PIK3CD, RAB15, PLCB2, PRNP, OGT, PSMD8, CASP3, RPS11, TUFM, TAB2, ASF1A, SACK1D, TAF7, RBSN, KLK3, RCBTB1, NTRK1, DHX9, ACTR3, CDC7, SCAPER, LRRC1, KARS1, NCOA3, TYMP, FBH1, IRF3, ZMIZ1, TFAP2C, ERCC2, SLC25A5, H4C3, ELP2, IGF1R, CSNK2B, FLG2, H3C14, USP7, PAICS, GTF2B, ENTR1, DAB2IP, SEC61A1, YTHDF2, CXCL1, SEPTIN11, ATP5ME, STAM, ELOC, BOLA2-SMG1P6, ETV5, KCNS3, PPP2R5D, PGRMC1, H3C13, SLC4A8, NCOA7, EEF1AKMT3, KDM4C, DDR1, NUP155, RAB40A, DAPK1, BCL2, HUWE1, SH2D2A, BAG6, EP400, TRAF1, APC, RARA, PTGES3, PCBP1, MATR3, WDR1, MAP4K1, UGP2, ANP32A, HACD3, RPL22, FSCN1, MAP2K7, TTN, PRSS50, SMARCC1, BAG2, HIPK4, XPNPEP1, HELZ2, SPICE1, NOS1, HDAC1, ENO1, BEX1, BUD13, EIF2S1, MDK, POLR2B, TRA2A, DTX4, TYR, EEF1B2, ASB2, DSP, ACOT7, PTK2B, IDE, TADA2A, TLE5, TAF1A, H3C15, DSG2, ZBTB7A, SKI, G3BP1, PPP1R2, SGK1, EIF5AL1, FASTK, SH2D1A, YEATS4, H2AC8, ARAF, ADRM1, PRPF19, BRD8, ARL13B, ZFP91, PSPC1, NHLRC1, GPN1, GADD45G, PSMD13, ATP5MG, ERG, ZNF622, OBSL1, MLH3, STMN1, BIRC5, GRHPR, ARSB, CLNS1A, DDX20, SETDB1, TSPY2, ZC3HAV1, NOTCH3, SEC61B, PYCARD, CEP164, EIF4EBP1, RPL41, MAGOHB, DACT1, RPS6KA1, BTBD10, NUP107, FIBP, AP2B1, RNF10, DNMT1, EIF2B5, MRPS31, EIF2AK3, CANX, KCNE1, WSB2, GPRC5B, DUSP9, TGFBR1, NR1H2, ILF3, TUBA1C, SPSB1, FRAT1, TRIM49, RBM4, TRIM17, FBXO25, CLGN, RALY, SH3GLB1, COQ6, BLK, BRCA1, SLFN11, NPM1, RECQL4, ARID4A, DNTTIP1, PCGF6, AP3D1, LMNB1, PNRC2, PAFAH1B2, GIMAP5, MT-CO2, MIF, FKBP5, RBM6, MOAP1, RPL11, BRMS1, CYCS, SSBP1, DYRK4, ORC2, BRAF, HSD17B12, SRPRB, PPIG, GAMT, SCML2, H2BC21, ATP5IF1, STARD13, ARFGAP2, PAXIP1, KLHL26, SLC2A4, NDUFS3, IGF2BP3, PPP2R1B, RUNX1, AP2S1, MED23, GABARAPL1, CCDC158, PARP1, IRS4, PSMC3, CCDC88A, TRIB1, BACH1, SNRPD1, MKNK2, KRABD3, TRIM33, TSC2, COPS3, DCAF4, PKN2, ZNHIT1, TMEM33, FAM50A, KDM6A, NUFIP1, GPR37, TES, RGS3, SRPK3, TRIM41, TRIM10, UBA52, POLD1, HNRNPH2, COG7, DKC1, F2R, MTERF4, MEF2D, IL13RA2, POLR2J, FBXO40, PTEN, LATS1, TRAPPC3, IMMT, H2BC12, VPS18, KLF5, FAM133B, POLR2L, CCDC14, HBG2, GDI1, PPFIA4, BRD4, APPBP2, KHSRP, RPS17, BTG2, PSMA2, SELL, XPO5, SNAI1, BCL2L10, MINK1, SRSF9, SPTBN4, UBE2M, WDR77, RFX6, PASK, SF1, SHB, SRI, MTOR, SNRNP200, H1-0, HAX1, IFI16, EIF3B, FGFR1, DDAH2, CITED1, STAT3, NR3C2, SNAP29, MBP, SLC4A3, RELB, VDAC1, CREB3L3, LUC7L3, CCND2, PTPN11, HYOU1, RMDN1, SELPLG, CTPS1, EPHB6, MCF2, NEFM, MED25, KLF4, SSU72, INPPL1, AXL, NFIX, MAD2L1, TRIM2, MED4, LUZP4, FNBP1L, PRKAA1, ELK1, PDGFRB, CIRBP, CDC73, DDIT4, ETS1, SGK3, H2AC20, CREM, SF3A3, SMARCD1, RAN, RIN3, DLX2, MAPK14, FBN3, KDM3A, KCNJ5, BYSL, ST13, RAD54L2, CRYAB, VAPA, GSTM3, MARCKSL1, HADHB, CHORDC1, PDE3B, CDK9, SART3, MRTFA, TSC22D1, PTCD3, RBBP4, HOXC10, CHD4, WDHD1, SORT1, MYH9, CENPO, P4HB, MED12, PEX5, HNRNPA1, TBC1D4, GNB1, PTHLH, DCP1A, TMF1, EXOSC4, TJP1, HKDC1, PTPRR, INCA1, CA2, ZMYM1, CEP57, WDR5, CSNK1E, RPL32, KLHL36, STK39, RFWD3, RPS23, ATR, FOXK1, FBXL2

Column: Table1.XLSX-proteins_related_to_ISL_targets-Unnamed_4
Caption: Click here for additional data file
Genes (523): RICTOR, CAT, SETD7, WASL, UBB, ACTN4, EIF3L, NDRG2, XBP1, CRNKL1, PIM1, PFN1, FZD1, FOXH1, GLYR1, CAMKK1, BTK, HSP90AA1, HTT, SKP1, KRT81, EDC3, EPHA3, PKN1, U2AF2, PRDX1, TUBG1, SMAP2, BAG3, AKAP5, ZMIZ2, COBLL1, STAP2, RPS19, ATF5, PSMD7, CLIC4, SFPQ, HDAC4, NFE2L1, CKS2, DDX18, NTRK3, PIM2, SOCS6, DBI, SGK2, ZNF135, CRLF2, KIF5B, SH2D1B, NCOA6, ERF, AHR, SQOR, POLR2E, NPM3, TCF7L2, CASP7, SNAI2, RNASEL, IRF2, LDHA, RNF144B, NAT10, ILF2, SHMT1, SH2B1, SF3B6, PPARGC1B, MT2A, DCLK2, ITGB7, BMPR1A, GNG2, SLA, MAFF, MAPKAPK3, RGS6, NAP1L4, DNAAF9, DBF4, HSPA1L, SHC4, TPM2, IRAK3, RPL4, CCR2, ACOT13, TNP1, RGS22, SPI1, ZAP70, BUB1B, RNF20, SP3, UBXN6, USP33, UBAP2L, EPN1, NCBP2AS2, TOMM20, AGTPBP1, FBXO6, RPL26, KPNB1, RGS11, NUDT21, NTAN1, SFN, PDHA1, PPP2CB, VPS35, RIPK3, LAS1L, NACA2, MAP4K2, MPRIP, RANBP9, MAZ, APRT, HBG1, STAT5B, IDH3G, PSMA6, NLRP3, PSKH2, PDIK1L, COPS7A, NEDD4L, BUD23, TRAM1, RPL34, SHE, CAP1, SNRPN, BLOC1S1, MYL1, SEC22B, NCOA2, APAF1, NOTCH2, SMPD2, PSMB7, ATAD3A, TMUB1, CDC25A, MAGED2, RASA1, CAMK4, ECPAS, PHB2, MAPRE2, CEBPZ, SUPT5H, RPL36A, CHD3, SYVN1, CRYAA, TIA1, RGS20, ARNT, ASB6, TGFBR2, PNN, GTF2H3, XRCC6, MUC1, TCEAL1, MAP2K3, YBX3, NKX2-1, RACK1, FAM193B, CASC3, RIPK2, H4C16, DAP3, FOXP2, TYMS, TMEM44, TNFRSF1A, RPS6, RAG1, RAP1B, SRC, RGS5, EIF3A, PNP, MED24, ASTE1, TICRR, RFX5, KMT2C, NUMA1, ELK3, KRT8, ZMYND11, VCP, HLA-DRB5, LPCAT1, NR2F6, ZNF512B, RPS26, KLHL34, RBX1, NCK1, SMAD2, GZMA, RPN2, MKI67, CDIPT, MAPK8, PSMC5, TRIM29, TP53, RPS6KA5, EIF4A3, ADRB3, ESRRA, NELFE, APOO, MYCN, CDKL4, EPHB1, RIPK1, IDH3A, RBPJ, KMT2D, CDK3, MARK3, MED12L, PRKX, STK38L, THAP11, BATF, FOXO4, GEMIN4, DYRK1B, RPL13, PRDX2, HELB, XIAP, SMC1A, GRK5, MIDEAS, CNKSR2, PRKACB, TFDP3, MDM4, TXNDC5, DDIT3, BCR, ANAPC4, CACUL1, TMX1, UBE2N, AP2A1, RBFOX2, ARRB1, STUB1, MST1R, FBXW7, PTK2, PHLPP1, RTCB, JUNB, POU2F2, SMC2, CLK2, MRPS27, DST, PKP2, KLHL25, CYB5R3, SCRIB, CSE1L, BAG1, GNB2, CDK11A, USP25, IRAK1, RPL13A, S100A7, VPS39, MUC12, PTPN2, ASB4, USP16, H4C6, BRIX1, ORC1, MAP2K1, RRP12, BBX, STOML1, CD37, RPS6KA3, AQP1, RBBP7, SERBP1, ATP2A3, MED16, TAF2, EIF5A2, ID2, RSU1, ALDOC, SNAPIN, CDK18, TNK1, BCAS3, PMF1, RREB1, DUSP10, MYOCD, PTGER1, RPS10, GTF2F1, MPG, ZNF398, NFKBIA, KRT2, HNRNPR, UIMC1, LAMP2, TXNIP, PTPRB, PSEN1, TMEM216, ARL6IP4, LOC102724652, MAP3K5, TP53RK, LDB1, ZFAND2B, SNRPA, CCNJ, ARG1, AIP, SRRM1, MTA2, CCNH, FOXO1, MKNK1, DENND5A, PRAG1, BMP2K, HMGN2, CORO1C, EDRF1, POP1, RAP2C, PCED1A, CBL, GNG12, MERTK, KDM4D, FKBPL, VARS1, RCBTB2, SRSF7, FLNC, SLC52A2, HOXA10, PIAS1, SLC4A4, OGA, ACAT1, SGTA, MAP3K14, NR2F1, TTK, SNCG, PHGDH, SMYD2, COIL, H2AC4, BHLHE41, FKBP14, ZBTB32, NSUN2, H1-1, MYBL2, CCNB2, HDAC9, MTA3, HSPA4, ZNF182, RPL10L, PHLDA3, AGR2, ALB, NR4A1, PCM1, NFYA, LATS2, NANS, STK40, HRAS, EPOR, RBM7, IP6K2, CAMKK2, DEFA1, PTPRO, KCNG1, HEXIM2, UFD1, EEF1G, TBL1XR1, RPF2, JAK1, PRKCI, UXT, NR2E3, PSMD10, CCDC6, PPARA, H1-6, PIAS4, FN1, HES1, SERPINB9, MYOF, ADAM10, EPHA2, DYRK2, ASGR1, VIM, HTR2A, GNL2, DDX50, ITCH, HNRNPK, MCM2, IL2RG, DRC9, HERC6, CAPZA1, TMED10, LIG3, MYO5A, XRCC3, NRIP1, PRKCZ, CKB, MECOM, HSP90B1, SELE, SSB, TESK1, PEX19, RPS6KL1, KBTBD7, MED20, SELENOS, RPL18, HNRNPC, DDB2, PLA2G2D, CABYR, DOCK7, ANKHD1-EIF4EBP3, DRG1, TRIM74, RLIM, DSC1, ACTL6B, LRRK2, CEACAM1, RET, DDX39B, RAC2, CFTR, NCOA5, H4C5, PRKN, STOML2, TPX2, TBL2, GRIP1, CDKN1C, USF2, COP1, FANCC, PPP3CA, SUPT16H, BLTP3B, THRAP3, AURKA, YY1AP1, OPTN, RELA, CDC6, PPP1CB, TEAD2, RABGEF1, USP49, NCAPD3, PSMA1, PACRG, EFCAB6, DHX30, DDX3Y, IFITM2, NFATC2IP, PLCG1, HECTD3, PPM1A, TARS1, FHL2, HDAC3, IL6R, ASH2L, CCND1, RNF14, GNAI2, UTP3, TTI2, GLB1, G2E3, DEFA1B

Column: Table1.XLSX-proteins_related_to_ISL_targets-Unnamed_5
Caption: Click here for additional data file
Genes (522): APP, PTP4A3, ARPC2, MRAP2, CAND1, PRR14L, MKKS, LCK, KCTD8, RPL37, POU5F1B, PRKCH, CDKN1B, PAFAH1B1, KIF26B, RNF103-CHMP3, PON2, NPEPPS, SCN5A, H4C4, HERC4, FIP1L1, MYO6, KLHL10, DMRTA1, TIMM50, UPF1, SUV39H1, NOS3, HIVEP1, RPL17, YWHAQ, PLAAT4, ARRDC3, SLC1A5, RAP1GDS1, SBF2, ABCB1, POLH, FH, SRPK2, TCERG1, MAP4K4, PSMC4, GORASP2, SNX6, SEC16A, CDK14, ARRDC4, SYNE4, CCT6A, KLF10, STIP1, DCAF1, AURKB, SARNP, YTHDC2, SUMO3, PSAT1, CDC27, DSTN, BCAS2, STK33, KIF22, PARK7, POT1, GNA12, CCDC8, CXCR4, PTPN6, RPS25, KAT2A, PAX6, PARD3, FBXO38, KLHL22, TSPAN2, RPL8, ARF6, NPIPA2, FPGT-TNNI3K, TMEM54, ZNF16, OPN1LW, ARHGAP5, ISX, DNMT3L, LRPPRC, ITGB3BP, RPS6KA2, UBE3C, ENC1, YWHAB, WRAP73, TRIM7, LRSAM1, RFX4, CCT5, COPA, BBC3, EYA1, PAGR1, RPS6KA6, HGS, CAMKMT, SMARCA2, HNRNPA0, EEF1D, AGO4, RBBP6, NSD1, CDK1, NBR1, TCP1, AHCY, ZNF496, BTG1, CEP290, EPB42, MCCC2, TAF6, CDK20, RPS18, ATXN2L, GRB10, NEIL3, CHEK2, NME2, ACTB, GNB4, STK32B, POLR3H, KMT2A, HES4, MDH2, SERPINB5, GYS1, AXIN2, E2F1, HNRNPF, ESYT1, TRIM68, LRP1, POLR2D, CSK, SHMT2, HLA-B, DSN1, FOSL2, CREB5, CRABP1, RAB18, EPHA8, CCKBR, TIE1, SLC25A4, MSN, IFNGR1, POLD2, IDH3B, MCM4, H3-3B, KMT5B, F2RL2, RAB3A, SPSB4, LIMCH1, RGS8, ENO2, PSMA4, RTL10, RAMAC, VEGFB, SERPINH1, KDM1A, FAAP100, RXRA, CD9, GTF2E2, MCL1, CRISPLD2, KLHL13, CTSG, CHD6, ARR3, FBXO3, PRKCQ, TYRP1, ACVR1B, RBL1, IDH2, GNAT2, JUN, GTF2I, ANAPC11, SUMO4, ZNF746, UBXN2B, GRK4, CDK13, ALG2, ICAM1, CAMK2B, USP11, ACSBG1, TOP2A, SEC23A, LNX1, ATIC, ESF1, PPP2CA, ACD, ERLIN2, IL2RB, ELMO1, EGLN3, ADSS2, TUBB1, CSAD, SPDYA, AIPL1, REL, PRPF6, INSRR, TRIM32, PRKD2, SIN3A, GBA1, FBXO10, KLK5, RPS27A, DUT, S100A6, NSF, FLT3, UBR1, DIMT1, RALBP1, HNRNPM, EED, CDK16, LGALS1, RPS3, FUS, TCTN2, RAD9A, STK36, DDOST, FER, HPCAL1, H4C9, MSI2, PTGDS, LRATD2, NDUFS2, TAB3, ITK, NHLH1, PSMD9, PHB1, ZSWIM8, CLTA, MRPL27, ANP32B, MS4A2, HBP1, SLC12A3, AP1B1, HRNR, MAP3K15, CSNK1G2, EIF4G1, GRN, GOT2, MYO1B, MAP1B, TUBB4B, TPM4, CASZ1, BCL2L1, BCLAF1, TPTEP2-CSNK1E, SDCBP, AURKAIP1, APLP1, MTHFD1, ATP5F1D, NEK9, ITGB1, CUL2, PPP4R3A, NFATC1, HSPB2, ETV1, PPM1G, TSC22D3, EPRS1, TRAK2, FOXK2, DNAJC7, TRMT1L, PSMA5, NUDCD2, RPL35, POU4F2, SPTAN1, CDK2, SLX4IP, DDX54, TCL1A, CASP4, FABP5, TSSK2, MTA1, PIWIL1, SNCAIP, RNF111, RAC1, HBB, MMS19, HNRNPAB, MEN1, SYNJ2BP, RNF138, SHBG, EXOSC10, PSMD1, LIMA1, ELANE, FOXM1, TLN1, RNF2, KIF5A, HERC1, RASSF1, DEK, TBK1, PPP5C, MAPK1, ZC3H18, UVRAG, CTSA, MACROD1, ALYREF, RORA, H4C2, MAK, CCND3, PRDM1, PIK3R1, CD68, KLHL1, MAFA, PLA2G4A, MRPL43, GEMIN2, NPAT, TRIM59, MYL12A, PIAS3, STAT5A, RAF1, USP42, TGFB1I1, RPS13, AGR3, SLC7A5, SMARCC2, CHD9, ACVRL1, KCNJ6, MAP3K6, KAT5, PTGIS, MKX, ZYX, CAD, DTX3L, STAB2, CNOT6, TXNRD2, EPS15, VDAC2, U2SURP, KCNQ4, NIN, SERPINE1, CUL5, PRKCSH, TFCP2, DUSP2, PRKCB, ABL1, TRAF3, PRMT1, TERT, LGALS7B, SOX10, MAN1A2, WIPI1, ZNF451, DDX3X, VAMP8, BLNK, ATP1A1, HCFC1, DCP1B, TSPY1, CALU, CLEC3B, UGT2B10, TNS4, MED6, PPP1CA, CLK3, OXT, TAP1, AIRE, DNTTIP2, GJB5, CENPC, NCOA1, CFLAR, TPT1, ANKMY2, VRK2, ACKR4, MAGI3, TSPY10, GABBR1, UBTF, GADD45GIP1, RPL30, ZNF74, VAV3, KSR2, RGS9, RSL1D1, HNF1A, GSTK1, SLC30A9, TUBB2A, AKAP8, AIMP1, KANK2, DET1, PSMD14, ZNHIT3, SNRPE, CDC34, RPL9, TAF1, RGS10, NR1I3, NFE2L3, FBXO28, EIF3D, DICER1, ANAPC2, AARS1, SAP30BP, DNAJB11, SLC39A14, CDC37, SNRNP70, MVP, NCSTN, SRSF6, WWP1, RPN1, SH2B2, RBM14-RBM4, CAMK1G, CRY2, HSPD1, ROR2, IPO7, GTF2IRD2, BCCIP, FBL, MAX, RPLP0, HNRNPA3, ARMC5, NFKB2, INTS6L, ZFYVE9, NPHP4, SMAD1, EPB41L5, PUF60, SET, MED10, CNNM3, NR1I2, EEA1, LRRC59, USP26, NFKBIE, IQCB1, MAPK8IP2, SS18, TUBB6, AFAP1, AR, H2AX, ETFB, CYP17A1, CAV2, CASK, REPS2, TMOD3, KDM6B, CSTA, MEF2A, H2BC11, CDKN3, PELP1, PRKACA, AKT1, HMGB2, ATP5PO

Column: Table1.XLSX-PPI-name; Table1.XLSX-PPI-shared_name; Table1.XLSX-ISL-pT-5FU-D_network-name; Table1.XLSX-ISL-pT-5FU-D_network-shared_name
Caption: Click here for additional data file
Genes (23): TFF1, PPARG, IL1B, PTGS2, VEGFA, EGFR, CASP3, AKT1, PLA2G4A, CDH1, NOS3, CD44, FN1, ABCB1, MIF, NFE2L2, MSH2, STAT3, ANXA1, RELA, SRC, NOS2, CAT
